Paper: PMC7432180
Gene lists read by software from the paper's tables and supplementary files (Rummagene). Names were converted to human gene symbols, whatever the organism studied; row order is not kept.

Column: Table_3.XLS-Sheet1-Supplementary_Table_S3_The_detailed_information_of_the_detected_differently_expressed_AS_events; Table_4.XLS-单因素多因素一个表-Supplementary_Table_S4_Univariate_survival_analyses_of_DEAS_for_OS_and_DFS
Caption: 67 ATs, 18 RIs, nine ADs, 11 AAs, and one ME (Figure 2A and **Supplementary Table S3**)  Click here for additional data file
Genes (223): SLC17A3 CRIP3 BIRC5 ICAM3 ANKS1B NPC1L1 EXD3 ZGPAT ANTXR1 ALDH6A1 SGO1 BCS1L KHK FGFR2 CLU PLXDC1 RPS9 ADORA3 ERLIN1 GBP2 SULT1A2 ETS1 LAMC2 FANCD2 NR1I3 NINJ2 SVEP1 AQP1 WDR6 CDCA3 CES3 SLC25A22 GPHRA MCF2L GSTZ1 TNFRSF11B FXYD1 GRB2 PRKCSH KIF4A FAXDC2 TWF1 PGAP2 TMEM218 ADGRF5 PTGIR ABHD14B ACSL5 KRT8 SMCO4 FAM3A DCAF11 NEIL3 TMEM177 ANKRD29 APOC3 APOA1 FBXW7 CLSPN HDHD2 DUT KDM4C DECR1 PHACTR1 ITIH4 MIA2 SLC61A1 GLYATL1 THAP4 SLC35A5 MAST4 BAD PTGR1 ABCG5 PI4K2B SLC39A5 ERBIN IYD TOM1L1 TACC1 VMA22 KIF22 SLC3A2 ITSN1 KIAA1217 SAMD12 SH3YL1 ARK2C SULT1A3 C20orf96 CEACAM1 RUMY1 NUMA1 TSKU EXOC7 ATP8B3 RCL1 FANCA PIR TTYH3 CYP4F12 ZCCHC2 PGLYRP2 SCP2 LIMS1 PKN1 NRG4 ADCY1 PIDD1 ACOT7 TMEM63B TACC2 TPM4 SHF CX3CL1 ADK FN1 ZNF567 HLF IDNK FARP2 TMEM254 ACAN VTI1A ATL2 NR4A2 ANGPT2 FMO5 USO1 SARDH TNFRSF10C CCDC50 IDS MEIS1 CXCL12 ADHFE1 F7 EXOC6 TROAP CHID1 SLC50A1 TMEM145 TMPRSS3 RNF180 UBE2D2 ENPP2 GSTM2 ARHGEF39 MORN1 CDH23 ARAP1 MICU1 HEATR5A RNF115 FIP1L1 L3HYPDH EPOR RDM1 PPARG CTNND1 IL32 ADRA1A ZNF83 BCAT2 FMC1-LUC7L2 EPB41L5 BSCL2 OGFOD2 TMEM59 ATG4B GREB1 MTUS1 PSPH ANKRD18A HOOK2 PADI4 NCK1 IGF2 RMND1 NDRG2 NR3C1 BBOF1 TMEM45A NR4A1 PARD6G ACP5 MAGED2 ETNK2 ZNF141 PCDHA9 RAD23B ST6GAL2 CLDN7 PEMT SLC13A3 LYRM1 VPS29 PANK1 ANO1 MTHFD2L ZNF331 PSMB5 SERPINB5 SLC25A25 PTRH2 GSN GNE PDE4DIP MID1 FAM186B GRAMD1C MST1 SLCO2B1 NUDT1 ABLIM2 ENO3 SLC41A3 AFMID LRRC28 UGP2 DBNDD1 NEK2 CCL14

Column: Table_1.XLS-Sheet3-Unnamed_1
Caption: A total of 71 splicing factors (SFs) (**Supplementary Table S1**)  Click here for additional data file
Genes (67): RBM25 DAZAP1 HNRNPF SYNCRIP HNRNPK HNRNPA3 KHDRBS1 KHDRBS3 HNRNPU SRSF10 HNRNPH2 SRSF11 CELF1 MBNL1 KHSRP PTBP2 HNRNPL RBFOX2 TRA2B HNRNPH3 TIA1 ZRANB2 KHDRBS2 HNRNPDL SF3B1 SRSF9 SRSF7 SRSF6 RBM4 NOVA1 FUS RBM5 SRSF2 YBX1 ELAVL1 SFPQ PCBP2 TIAL1 ESRP1 ELAVL4 SRSF3 SRSF1 NOVA2 RBFOX1 HNRNPH1 QKI CELF2 SRSF5 ESRP2 SRSF4 HNRNPD PCBP1 TRA2A ELAVL2 HNRNPC HNRNPA1 RBMX HNRNPA2B1 SRRM1 HNRNPA0 HNRNPLL SF1 TARDBP PTBP1 HNRNPM FMR1 ELAVL3

Column: fgene-11-00879.nxml--Symbol
Caption: ME (Figure 2A and Supplementary Table S3). The top 40 DEAS are listed in **Table 1**  The top 40 most different alternative splicing (AS) eventsDownregulatedMTHFD2LIGF2KIF22GSTZ1SERPINB5PPARGFAM3AFIP1L1TMEM59TPM4CDH23MID1GNESAMD12KIF4AFBXW7NEK2PADI4RNF115VTI1AUpregulatedRDM1NR1I3PSPHTMEM145GPR116PIDDANO1CLDN7SARDHSCP2ZNF331ENO3PEMTFN1TNFRSF10CARHGEF39NEIL3
Genes (37): ANO1 MTHFD2L TNFRSF10C GNE FBXW7 IGF2 KIF22 SAMD12 GSTZ1 PIDD1 TPM4 TMEM59 SCP2 SARDH ENO3 MID1 KIF4A FN1 ADGRF5 ZNF331 PSPH SERPINB5 CLDN7 ARHGEF39 TMEM145 CDH23 RNF115 PPARG NEK2 PEMT FAM3A VTI1A NEIL3 RDM1 PADI4 NR1I3 FIP1L1
